Source: Rummagene, which extracts columns of genes from supplementary tables. Genes are given as human symbols even where the study used another organism, and not in the table's order.

Genes (6): C12orf57, C5, C7, C4A, C9, C6
Column: ao4c00457.nxml-Table_1-system

Paper: PMC11340001
